Gene lists read by software from the paper's tables and supplementary files (Rummagene). Names were converted to human gene symbols, whatever the organism studied; row order is not kept.

Genes (5): CD244 CX3CL1 IL12RB1 KLRD1 NCR1
Column: 43556_2025_291_MOESM1_ESM.docx-0-ADGRG1

Genes (5): CD27 CXCL1 IL13 LAG3 NOS3
Column: 43556_2025_291_MOESM1_ESM.docx-0-ANGPT1

Genes (6): CD274 CD28 CXCL10 GZMA IL15 LAMP3
Column: 43556_2025_291_MOESM1_ESM.docx-0-ANGPT2

Genes (5): CD4 CXCL11 GZMB IL18 PDCD1LG2
Column: 43556_2025_291_MOESM1_ESM.docx-0-ARG1

Genes (6): CCL2 CD40 CXCL12 GZMH IL2 PDCD1
Column: 43556_2025_291_MOESM1_ESM.docx-0-CAIX

Genes (5): CCL8 CD40LG CXCL13 HGF IL33
Column: 43556_2025_291_MOESM1_ESM.docx-0-CASP-8

Genes (6): CCL7 CD5 CXCL5 HMOX1 IL4 PGF
Column: 43556_2025_291_MOESM1_ESM.docx-0-CCL17

Genes (6): CCL13 CD70 CXCL9 ICOSLG IL5 PTN
Column: 43556_2025_291_MOESM1_ESM.docx-0-CCL19

Genes (5): CD83 DCN IFNG IL6 TEK
Column: 43556_2025_291_MOESM1_ESM.docx-0-CCL20

Paper: PMC12260144
